Paper: PMC4626122
Source: Rummagene, which extracts columns of genes from supplementary tables. Genes are given as human symbols even where the study used another organism, and not in the table's order.

Column: mmr-12-05-6679.nxml--Gene_symbol
Caption: list of the top 10 most significantly up- or downregulated genes is presented in **Table II**  Top 10 most significantly up- or down-regulated differentially expressed genesZFRGEMS100A6WDR82PFKFB3KTN1HDGFERFTGFBR3PABPC3COPG1WFDC1ARPC4ACTBFIBPTOMM22IFI6C14orf2EAPPRAD51C
Genes (20): ACTB, ARPC4, ATP5MJ, COPG1, EAPP, ERF, FIBP, GEM, HDGF, IFI6, KTN1, PABPC3, PFKFB3, RAD51C, S100A6, TGFBR3, TOMM22, WDR82, WFDC1, ZFR
